Gene lists read by software from the paper's tables and supplementary files (Rummagene). Names were converted to human gene symbols, whatever the organism studied; row order is not kept.

Genes (23): PARP12, PDCD1LG2, IFIH1, IFIT5, VEGFC, IL15, IFIT3, CXCL10, LMNB1, TAP2, TAP1, C1S, ICAM1, NLRC5, SP110, VLDLR, ZC3HAV1, IRF1, TAF15, IRF9, STAT1, APOL3, APOL2
Column: IJE2014-393707.pdf-4-Unnamed_0

Genes (6): IL33, IL36G, LARP4, DNAJB14, IL1RN, KITLG
Column: IJE2014-393707.pdf-5-Unnamed_0

Genes (21): CUL5, BAZ2B, TRIP11, TPR, IL6ST, SEMA3A, TMED5, ROCK2, BMPR2, PLCB4, WASHC4, SOCS4, NRIP1, ZNF480, RICTOR, BDP1, SLC4A7, COPS2, ITGB8, ZNF644, CHD9
Column: IJE2014-393707.pdf-6-CLDN4

Genes (11): SMC6, HOOK3, SMC5, FCHO2, NEMF, SMC4, SEMA3C, GCC2, LGALSL, EXOC5, TMEM106B
Column: IJE2014-393707.pdf-7-Unnamed_0

Genes (8): UACA, CCDC82, SKIC3, CEP290, KRTAP2-3, USP53, METRNL, MACC1
Column: IJE2014-393707.pdf-8-PCM1

Paper: PMC3984803
